Paper: PMC8146779
Gene lists read by software from the paper's tables and supplementary files (Rummagene). Names were converted to human gene symbols, whatever the organism studied; row order is not kept.

Column: biomedicines-09-00463.nxml--Target
Caption: The presence of onco-miRNAs affecting different targets in human osteosarcoma is demonstrated in **Table 2**  Different onco-miRNAs upregulated and their targets in human OS (data recovered by [61])GCIPKLF4PTENBRCC2SOCS6EGR2ING5TET1TGF-βRASSF1ARECKCDKN1VNN2PI3KTPM1PPARγCDC14AROCK1BMP9HBP1RIPK1CFIm25Chk2p21p27BRD7DAB2IPFOXO1 and FOXO4KLF9MTSS1BimTP53INP1VANGL-2MAP3K9AGTR1SRSF3
Genes (26): AGTR1 BRD7 CCNDBP1 CDC14A CDKN1A DAB2IP EGR2 GDF2 HBP1 ING5 KLF4 KLF9 MAP3K9 MTSS1 PTEN RASSF1 RECK RIPK1 ROCK1 SOCS6 SRSF3 TCEAL1 TET1 TP53INP1 TPM1 VNN2
